Source: Rummagene, which extracts columns of genes from supplementary tables. Genes are given as human symbols even where the study used another organism, and not in the table's order.

Genes (7): HIF1A, MKNK1, PER1, POLE, RPS6KA1, SLC1A1, VAMP1
Column: 12967_2022_Article_3820.pdf-5-Symbol; 12967_2022_Article_3820.nxml--Symbol
Caption: We measured the expression of 775**4**  Twenty co-altered in MDACC discovery and INOVA validation samples, Spearman Rho = 0.48 for protein abundanceMBPSAT1MYDGFTRIP13METTL1SPIN1LSM4RACGAP1ABT1GTF2F1ORC3KPRPTRIM27MCM3PCYOX1LHSBP1FASAPOL2HBA1HBB

Genes (5): BHLHE40, HNRNPK, TCF4, USP4, USP9X
Column: 12967_2022_Article_3820.pdf-6-Master_regulator; 12967_2022_Article_3820.nxml--Master_regulator

Genes (20): ABT1, APOL2, FAS, GTF2F1, HBA1, HBB, HSBP1, KPRP, LSM4, MB, MCM3, METTL1, MYDGF, ORC3, PCYOX1L, PSAT1, RACGAP1, SPIN1, TRIM27, TRIP13
Column: 12967_2022_Article_3820.pdf-8-Gene; 12967_2022_Article_3820.nxml--Gene

Genes (407): ABL1, ABL2, ACVR2A, ADAMTS20, ADGRA2, ADGRB3, ADGRL3, AFF1, AFF3, AKAP9, AKT1, AKT2, AKT3, ALK, AMER1, APC, AR, ARID1A, ARID2, ARNT, ASXL1, ATF1, ATM, ATR, ATRX, AURKA, AURKB, AURKC, AXL, BAP1, BCL10, BCL11A, BCL11B, BCL2, BCL2L1, BCL2L2, BCL3, BCL6, BCL9, BCR, BIRC2, BIRC3, BIRC5, BLM, BLNK, BMPR1A, BRAF, BRD3, BRIP1, BTK, BUB1B, CARD11, CBL, CCND1, CCND2, CCNE1, CD79A, CD79B, CDC73, CDH1, CDH11, CDH2, CDH20, CDH5, CDK12, CDK4, CDK6, CDK8, CDKN2A, CDKN2B, CDKN2C, CEBPA, CHEK1, CHEK2, CIC, CILK1, CKS1B, CMPK1, COL1A1, CRBN, CREB1, CREBBP, CRKL, CRTC1, CSF1R, CSMD3, CTNNA1, CTNNB1, CYLD, CYP2C19, CYP2D6, DAXX, DCC, DDB2, DDIT3, DDR2, DEK, DICER1, DNMT3A, DPYD, DST, EGFR, EML4, EP300, EP400, EPHA3, EPHA7, EPHB1, EPHB4, EPHB6, ERBB2, ERBB3, ERBB4, ERCC1, ERCC2, ERCC3, ERCC4, ERCC5, ERG, ESR1, ETS1, ETV1, ETV4, EXT1, EXT2, EZH2, FANCA, FANCC, FANCD2, FANCF, FANCG, FAS, FBXW7, FGFR1, FGFR2, FGFR3, FGFR4, FH, FLCN, FLI1, FLT1, FLT3, FLT4, FN1, FOXL2, FOXO1, FOXO3, FOXP1, FOXP4, FZR1, G6PD, GATA1, GATA2, GATA3, GDNF, GNA11, GNAQ, GNAS, GRM8, GUCY1A2, HCAR1, HIF1A, HLF, HNF1A, HOOK3, HRAS, HSP90AA1, HSP90AB1, IDH1, IDH2, IGF1R, IGF2, IGF2R, IKBKB, IKBKE, IKZF1, IL2, IL21R, IL6ST, IL7R, ING4, IRF4, IRS2, ITGA10, ITGA9, ITGB2, ITGB3, JAK1, JAK2, JAK3, JUN, KAT6A, KAT6B, KDM5C, KDM6A, KDR, KEAP1, KIT, KLF6, KMT2A, KMT2C, KNL1, KRAS, LAMP1, LCK, LIFR, LPP, LRP1B, LTF, LTK, MAF, MAFB, MAGEA1, MAGI1, MALT1, MAML2, MAP2K1, MAP2K2, MAP2K4, MAP3K7, MAPK1, MAPK8, MARK1, MARK4, MBD1, MCL1, MDM2, MDM4, MEN1, MET, MITF, MLH1, MLLT10, MMP2, MN1, MPL, MRE11, MSH2, MSH6, MTOR, MTR, MTRR, MUC1, MUTYH, MYB, MYC, MYCL, MYCN, MYD88, MYH11, MYH9, NBN, NCOA1, NCOA2, NCOA4, NF1, NF2, NFE2L2, NFKB1, NFKB2, NIN, NKX2-1, NLRP1, NOTCH1, NOTCH2, NOTCH4, NPM1, NRAS, NSD1, NSD2, NTRK1, NTRK3, NUMA1, NUP214, NUP98, PAK3, PALB2, PARP1, PAX3, PAX5, PAX7, PAX8, PBRM1, PBX1, PDE4DIP, PDGFB, PDGFRA, PDGFRB, PER1, PGAP3, PHOX2B, PIK3C2B, PIK3CA, PIK3CB, PIK3CD, PIK3CG, PIK3R1, PIK3R2, PIM1, PKHD1, PLAG1, PLCG1, PLEKHG5, PML, PMS1, PMS2, POT1, POU5F1, PPARG, PPP2R1A, PRDM1, PRKAR1A, PRKDC, PSIP1, PTCH1, PTEN, PTGS2, PTPN11, PTPRD, PTPRT, RAD50, RAF1, RALGDS, RARA, RB1, RECQL4, REL, RET, RHOH, RNASEL, RNF2, RNF213, ROS1, RPS6KA2, RRM1, RUNX1, RUNX1T1, SAMD9, SBDS, SDHA, SDHB, SDHC, SDHD, SETD2, SF3B1, SGK1, SH2D1A, SMAD2, SMAD4, SMARCA4, SMARCB1, SMO, SMUG1, SOCS1, SOX11, SOX2, SRC, SSX1, STK11, STK36, SUFU, SYK, SYNE1, TAF1, TAF1L, TAL1, TBX22, TCF12, TCF3, TCF7L1, TCF7L2, TCL1A, TET1, TET2, TFE3, TGFBR2, TGM7, THBS1, TIMP3, TLR4, TLX1, TNFAIP3, TNFRSF14, TNK2, TOP1, TP53, TPR, TRIM24, TRIM33, TRIP11, TRRAP, TSC1, TSC2, TSHR, UBR5, UGT1A1, USP9X, VHL, WAS, WRN, WT1, XPA, XPC, XPO1, XRCC2, ZNF384, ZNF521
Column: 12967_2022_3820_MOESM2_ESM.xlsx-Table_S2-Table_S2_List_of_409_genes_for_targeted_sequencing
Caption: diagnosed with SBOT. The patient demographics and clinical characteristics are presented in Additional file **2**  Additional file 2: Table S1. Patient characteristics and total number of LGSOC samples with each type of omics analyses performed. Table S2. List of 409 genes in the Ion AmpliSeq Comprehensive Cancer Panel assessed by targeted sequencing. Table S3. SNVs and InDels identified by targeted sequencing. Table S4. Whole-genome sequencing coverage data and variants detected. Table S5. Summary of missense and InDel somatic mutations in exon regions with variant allele frequency > 15%. Table S6. All missense and InDel somatic mutations in exon regions with variant allele read count ≥ 3. Table S7. Regions with CNVs detected in each sample. Table S8. Expression values from RNAseq analysis of 12 LGSOC samples. Table S9. Global proteomic data. Table S10. Differentially expressed proteins between short-term and long-term survivors. Table S11. Proteins with higher expression in short-term survivors with targeted drugs. Table S12. Enrichment of pathways correlated with differentially expressed Protein between long-term and short-term survivors by Metascape analysis. Table S13. Characteristics of LGSOC_Inova Validation Samples. Table S14. Global phosphosites detected. Table S15. List of 42 phosphosites of specific proteins that were significantly differentially expressed between LGSOC tumors from long-term survivors and those from short-term survivors. Table S16. Enrichment of pathways correlated with differentially expressed phosphosites in Protein between long-term and short-term survivors by Metascape analysis

Genes (107): ADGRA2, ADGRB3, AFF3, AKAP9, APC, ARID1A, ARID2, ASXL1, ATF1, ATP2B3, ATRX, AURKA, BAP1, BCL2, BCL9, BIRC3, BRAF, BUB1B, CDH1, CDKN2A, CEBPA, CILK1, COL1A1, CREB1, CREBBP, CSMD3, CTNNB1, DDB2, EP300, EP400, EPHA3, ERBB4, ERCC2, FBXW7, FLT3, FLT4, FN1, FOXL2, FOXP1, GNA11, GNAS, IGF1R, IGF2R, IKZF1, IL21R, IRF4, IRS2, ITGA10, KMT2C, KMT2D, KRAS, KRTAP4-5, LRP1B, MAGI1, MAML2, MARK4, MEN1, MET, MLH1, MPRIP, MSH6, MTOR, MYC, NCOA2, NF1, NOTCH1, NOTCH2, NSD1, NTRK1, NUP214, PAK3, PAX5, PBRM1, PDGFB, PDGFRB, PIK3CD, PLCG1, PML, PMS2, POT1, PRDM1, PTCH1, PTEN, PTPRD, RB1, RECQL4, RMI2, RRM1, RUNX1, SAMD9, STK11, SYNE1, TAF1, TAF1L, TCF12, TCF7L1, TET2, TFCP2L1, TGFBR2, TNFAIP3, TNK2, TP53, TSC2, UBR5, VHL, WRN, XPC
Column: 12967_2022_3820_MOESM2_ESM.xlsx-Table_S3-Unnamed_13

Genes (245): ACAN, ACTN1, ADCY2, AGRN, ANKLE1, ANKRD40CL, ARHGAP1, ASH1L, ASPDH, ATP10B, ATP13A4, ATXN1, ATXN3, BCLAF1, BRAF, BRWD3, BTBD8, CACNA1B, CACNA1E, CACNA1F, CBS, CCDC163, CCDC40, CCDC62, CCDC69, CD79B, CDCP1, CELA3B, CENPC, CFAP45, CILP2, CLDN16, CLIP2, CNTNAP3B, COL5A1, COPS6, CREBBP, CTRB2, CTSH, CUEDC1, CYLC1, CYP3A43, DACT3, DCAF15, DHRSX, DNAH2, DNM3, DPYSL5, DRICH1, DSPP, ECEL1, EGFLAM, EIF1AX, EMILIN1, EMILIN3, ERICH6B, F8, FADS6, FAM120C, FAM131A, FAM20C, FAM47A, FBXO45, FCGBP, FFAR3, FHDC1, FOXD1, FOXP2, GAGE1, GAS2L1, GATA6, GATAD2B, GDF3, GIGYF2, GIMAP7, GLUD2, GOLGA6B, GOLGA6L1, GOLGA6L10, GPR65, GPRIN1, GRIN2B, GZMA, HCN2, HIP1, HIVEP2, HNRNPU, HS6ST1, ICOSLG, IDE, IFNL4, IGFBP2, IGSF3, IL17RB, IL4I1, INTS6L, IRF6, ITGA7, JAKMIP3, KAT2A, KAT2B, KIAA0040, KLC3, KLK15, KPTN, KRAS, KRT4, KRT77, KRTAP1-3, KRTAP10-6, KRTAP19-5, KRTAP2-2, KRTAP9-7, KRTAP9-9, LAPTM4B, LNP1, LNPEP, LRSAM1, LYG2, MAGEC1, MANEA, MBD6, MC2R, MLH3, MNX1, MRGPRX1, MRPL42, MSX1, MUC22, MUC6, MUC7, MYH15, MYO7B, NBPF8, NEK5, NEURL1, NHS, NOTCH2, NRAS, NRL, NRP2, NT5C3A, NUTM2D, NXF3, NXPE2, OCLN, OGDHL, OR2L3, OR4C12, OR52E8, OR5P2, OR6F1, OR6Y1, ORAI2, OTOP3, OVGP1, P2RY6, PAOX, PAQR4, PCDHGA3, PDE4DIP, PEX5, PEX6, PGRMC1, PLAUR, POTEH, PRAG1, PRB3, PRDM9, PRODH2, PSPN, PUSL1, RBM22, RCC2, RESP18, RFPL4AL1, RFX6, RMDN1, RNF157, RP1L1, RPGR, RRAGC, RSAD1, RSPH14, S100A7A, SAMD11, SDHA, SEMA4C, SERPINA7, SIRT3, SLC27A4, SLC38A10, SLC3A2, SLC6A13, SLK, SMC1B, SNRPC, SNX9, SOSTDC1, SOX8, SPACA9, SPATA31C1, SPATA45, SPATC1, SPRR1B, SPTBN5, SRGAP2, SSC5D, SSTR1, STS, SVEP1, TAF15, TASOR2, TBL3, TCHH, TENT5A, TGFBI, TMEM163, TMEM255B, TNFRSF14, TP53, TPR, TRAF3IP3, TRIM48, TRIM64C, TUBA3E, TXK, TXNDC2, TYRO3, UBB, UBR3, USP43, USP9X, VCAN, WDR49, YTHDF1, ZAN, ZBTB43, ZFHX4, ZNF100, ZNF320, ZNF676, ZNF83, ZNF99, ZXDB
Column: 12967_2022_3820_MOESM2_ESM.xlsx-Table_S5-Unnamed_4

Genes (1105): ABCA12, ABCA2, ABCA7, ABCA8, ABCB5, ABCB9, ABCD4, ABHD17A, ABR, ACAN, ACER3, ACSM2B, ACSS2, ACTN1, ACTN2, ACTN3, ACTR3, ADAM23, ADAM8, ADAMTS2, ADCY2, ADGRD1, ADRA2B, AGAP4, AGRN, AHNAK, AHNAK2, AHSA1, AIRE, AKAP7, AKNAD1, ALMS1, ALOX12, AMMECR1, ANGPTL6, ANKLE1, ANKRD11, ANKRD30A, ANKRD36, ANKRD36B, ANKRD40CL, ANTXR1, AP2B1, AP3S1, APOBEC3C, APOBEC4, APOBR, AQP7, AR, ARFGEF3, ARHGAP1, ARHGAP30, ARHGAP33, ARHGAP39, ARHGDIA, ARHGEF1, ARHGEF28, ARID1B, ARL10, ARMCX4, ARSF, ARSH, ART5, ARVCF, ASB6, ASCC3, ASH1L, ASPDH, ASTN1, ASTN2, ASXL1, ATG16L2, ATOH8, ATP10B, ATP13A4, ATP5PF, ATXN1, ATXN3, B3GALT6, B4GALNT2, BAG3, BAIAP3, BAZ1A, BCL2L12, BCLAF1, BHLHE22, BHLHE40, BMP6, BRAF, BRD3, BRWD3, BSG, BTBD1, BTBD8, C10orf71, C16orf78, C16orf86, C1orf167, C1orf35, C4BPA, CABYR, CACNA1A, CACNA1B, CACNA1E, CACNA1F, CACNA1S, CACNB3, CADM1, CAPRIN1, CARD14, CASKIN2, CATSPERT, CBS, CBX1, CCDC149, CCDC159, CCDC163, CCDC171, CCDC177, CCDC178, CCDC198, CCDC40, CCDC62, CCDC69, CCDC74A, CCDC8, CCNI2, CCNK, CCS, CD209, CD53, CD6, CD79B, CD84, CD8B, CDC14B, CDC14C, CDCA4, CDCP1, CDHR5, CDKL4, CDX1, CDYL2, CEACAM8, CEL, CELA3B, CENPC, CEP250, CES1, CETP, CFAP45, CFAP65, CFL1, CHAMP1, CHRNA4, CHRNE, CHST15, CIB1, CILP2, CKAP4, CKB, CKMT1A, CLCNKB, CLDN16, CLEC18C, CLIC5, CLIP2, CLPSL2, CMPK1, CMTM1, CNGA3, CNGB3, CNTNAP3B, CNTNAP5, COA1, COL14A1, COL15A1, COL17A1, COL20A1, COL2A1, COL5A1, COL6A1, COL7A1, COLGALT1, COMMD7, COMP, COPS5, COPS6, CORO6, CPEB1, CR1, CREBBP, CRIP2, CRTAC1, CSMD2, CSMD3, CSPG5, CSRNP1, CT47B1, CTBP1, CTNND2, CTRB2, CTSH, CUEDC1, CXCL5, CYLC1, CYP21A2, CYP27B1, CYP2D6, CYP3A43, CYP46A1, CYP4A11, CYP4F11, DACT3, DAPL1, DAZAP1, DCAF15, DCC, DCHS1, DDX11, DEFB121, DENND1A, DGKB, DGKD, DGKK, DHRSX, DHX15, DIAPH2, DLG4, DMD, DMKN, DNAH2, DNAH5, DNAI2, DNAJB11, DNLZ, DNM3, DNMBP, DNMT1, DOK1, DPYSL4, DPYSL5, DQX1, DRD4, DRICH1, DSPP, E2F2, ECEL1, EEF1AKMT1, EEFSEC, EGFLAM, EGLN1, EHBP1L1, EIF1AX, EIF2AK2, EIF4E3, ELN, EMC8, EMILIN1, EMILIN3, ENDOU, EP400, EPAS1, EPHA10, EPHA5, EPPK1, ERCC6L2, ERICH6B, ESF1, ESPNL, ESX1, ESYT3, EXOC5, F5, F8, FADS6, FAHD2B, FAM120C, FAM131A, FAM186B, FAM193A, FAM20C, FAM47A, FAM47B, FAM47C, FAM86B2, FASN, FAT3, FBRSL1, FBXO45, FBXW9, FCGBP, FCGR3B, FER1L5, FFAR1, FFAR3, FHDC1, FHIP2B, FHIT, FHL3, FIG4, FITM1, FLG, FLG2, FLNC, FLT4, FMN1, FMN2, FNBP1L, FOXD1, FOXD4L1, FOXJ1, FOXK2, FOXN4, FOXP2, FRG1, FRMD4B, FSCB, FTCD, FXN, G3BP1, GAB1, GABARAPL1, GAGE1, GALNT8, GALNTL6, GAS2L1, GATA6, GATAD2B, GBP3, GDF3, GET4, GIGYF2, GIMAP7, GLG1, GLUD2, GNAQ, GOLGA6B, GOLGA6L1, GOLGA6L10, GOLGA6L4, GOLGA6L6, GOLGA8T, GP1BA, GPAA1, GPR143, GPR153, GPR158, GPR179, GPR65, GPRIN1, GPRIN2, GPS2, GRB14, GRIN2A, GRIN2B, GTF2I, GTF2IRD1, GTF2IRD2B, GTF3C3, GTPBP4, GTPBP6, GUCY1B1, GUCY2D, GXYLT1, GZMA, HACD2, HCFC1, HCN2, HDAC6, HDIP1, HEATR6, HEBP2, HECW1, HGD, HGFAC, HHATL, HHIPL1, HIP1, HIPK2, HIVEP2, HLA-A, HLA-DQA2, HLA-DRB1, HNRNPU, HOPX, HOXD1, HRC, HRCT1, HRNR, HS6ST1, HSD17B12, HSF1, HTT, HYAL3, IBA57, ICAM5, ICOSLG, IDE, IDNK, IFNL4, IFT57, IGFBP2, IGFN1, IGSF3, IGSF9B, IL13RA1, IL17RB, IL4I1, IL9R, INPP5E, INTS15, INTS4, INTS6L, IRF6, IRX2, ISM2, ITGA3, ITGA7, ITGA9, ITPR3, ITPRID2, ITPRIPL2, JAKMIP3, JPH2, KALRN, KAT2A, KAT2B, KAZN, KCNAB1, KCNB1, KCNE5, KCNH2, KCNMA1, KCNQ3, KCNT1, KDM4B, KIAA0040, KIF1A, KIF1C, KIF25, KIF26A, KIR2DL1, KISS1R, KLC3, KLK15, KMT2B, KMT2C, KPTN, KRAS, KRT10, KRT2, KRT4, KRT6C, KRT76, KRT77, KRT8, KRTAP1-1, KRTAP1-3, KRTAP10-6, KRTAP10-7, KRTAP10-9, KRTAP19-5, KRTAP2-2, KRTAP4-5, KRTAP4-7, KRTAP4-8, KRTAP5-1, KRTAP5-10, KRTAP5-2, KRTAP5-4, KRTAP5-5, KRTAP5-7, KRTAP9-1, KRTAP9-2, KRTAP9-4, KRTAP9-7, KRTAP9-9, LAPTM4B, LARP6, LARS2, LBX1, LCE4A, LEMD3, LEPR, LILRB4, LILRB5, LIMD2, LIN7B, LMF2, LMO1, LNP1, LNPEP, LONRF1, LRRC1, LRRC15, LRRC26, LRRFIP1, LRSAM1, LSR, LTB4R2, LTBP3, LTK, LY6D, LYG2, MADCAM1, MAGEC1, MAGI1, MAGI2, MAL2, MAN1B1, MAN2C1, MANEA, MAP3K5, MAP7D3, MAPK12, MAPK8IP1, MAPK8IP2, MAPKBP1, MARS2, MARVELD3, MASP1, MBD6, MC2R, MED12L, MED15, MED16, MEF2A, MEF2D, MEGF6, METTL2B, MFF, MGAM, MKI67, MLC1, MLH3, MMP15, MMP25, MMRN2, MNMIP1, MNX1, MORC3, MORF4L1, MORN1, MRGPRX1, MRPL21, MRPL42, MSX1, MTA1, MTMR8, MTRR, MUC12, MUC17, MUC2, MUC20, MUC22, MUC4, MUC5B, MUC6, MUC7, MUCL3, MXD1, MYDGF, MYH15, MYL5, MYO15A, MYO7B, NAA16, NAGS, NALCN, NAV2, NBPF1, NBPF10, NBPF12, NBPF8, NEDD9, NEFH, NEK5, NEURL1, NHLRC2, NHS, NIBAN1, NIPBL, NKX1-2, NKX2-8, NKX3-1, NOL4, NOS2, NOTCH2, NPIPB7, NR2C2, NR2F1, NR4A2, NRAS, NRL, NRP2, NSMCE4A, NT5C3A, NUF2, NUP214, NUP50, NUTM2D, NXF2, NXF3, NXPE2, NXPH2, OBSCN, OCLN, OGDHL, OLFM1, OLFML2A, OPA1, OR10H1, OR13C5, OR1L4, OR2AG1, OR2G6, OR2L3, OR2T12, OR2T2, OR2T35, OR2T4, OR2T8, OR4C12, OR52E8, OR5AP2, OR5J2, OR5P2, OR6C3, OR6F1, OR6Y1, OR8K1, ORAI2, OSBPL5, OSTF1, OTOP3, OVGP1, OXT, P2RY2, P2RY6, PAEP, PAK5, PALD1, PAN3, PAOX, PAQR4, PARP14, PARP4, PATZ1, PBDC1, PCBP4, PCDHA2, PCDHB12, PCDHB16, PCDHGA10, PCDHGA3, PCDHGA8, PCLO, PCMTD1, PCSK1N, PDCD7, PDE4DIP, PDE9A, PDK2, PEAR1, PELI2, PER1, PER3, PEX26, PEX5, PEX6, PFDN6, PGBD5, PGGHG, PGRMC1, PHACTR2, PHF6, PHIP, PHLDB1, PHOX2B, PI4KA, PITPNM2, PITPNM3, PKD1L2, PKP2, PLA2G12A, PLA2G4A, PLA2G6, PLAG1, PLAUR, PLCH2, PLD5, PLEKHG4, PLEKHG5, PLIN4, PLK5, PLXNB3, POLQ, POLR2J2, POLR2J3, POLR3B, POLRMT, POM121, POM121C, POTEC, POTED, POTEF, POTEG, POTEH, POTEM, POU3F1, PPFIA4, PPP1R26, PPP2R1A, PPP2R2B, PPP4R2, PPRC1, PRAG1, PRAMEF13, PRAMEF4, PRB1, PRB3, PRDM9, PRG4, PRKCG, PRKRA, PRKRIP1, PRODH2, PRPF38A, PRR23E, PRRG3, PRRX2, PSPC1, PSPN, PTGR3, PTPRF, PUSL1, PVALEF, PXDN, PXK, QDPR, QRICH2, QSOX2, RAB11FIP4, RAB1B, RABL3, RACK1, RAET1G, RAI1, RAI14, RAPGEF5, RASGEF1A, RBM10, RBM19, RBM22, RBM42, RBM6, RBMXL3, RCC2, RECK, RECQL4, REPIN1, RESP18, RET, RFPL3, RFPL4A, RFPL4AL1, RFX4, RFX6, RMDN1, RNASE10, RNF130, RNF157, RNF43, ROCK1, RP1L1, RPA2, RPGR, RPGRIP1L, RPN1, RPTN, RRAGC, RSAD1, RSPH14, RTKN2, RTN4R, RYR2, S100A7A, SACK1F, SAGE1, SAMD11, SAMD3, SAP25, SBNO2, SCGN, SCN2A, SDF4, SDHA, SEC13, SEC16A, SEC22C, SECISBP2, SEH1L, SEMA4C, SEMA5B, SEMG2, SEPTIN11, SERPINA7, SETBP1, SETD1A, SEZ6L, SF1, SFTPA1, SGSM2, SH3RF3, SH3TC1, SHANK1, SHISA7, SHOX, SHROOM4, SIGLEC5, SIGLECL1, SIRT3, SKA3, SLC10A4, SLC11A1, SLC15A3, SLC1A2, SLC22A6, SLC25A46, SLC27A4, SLC30A9, SLC35G1, SLC36A3, SLC38A10, SLC39A11, SLC39A12, SLC39A3, SLC3A2, SLC46A2, SLC4A10, SLC4A11, SLC6A13, SLC6A20, SLC6A4, SLC6A8, SLC9B1, SLCO1A2, SLK, SLX4, SMC1B, SMG5, SNRNP200, SNRPC, SNTA1, SNX12, SNX6, SNX8, SNX9, SOBP, SOSTDC1, SOX11, SOX21, SOX8, SPACA9, SPAG5, SPATA21, SPATA31C1, SPATA31E1, SPATA31F1, SPATA45, SPATC1, SPEG, SPIRE2, SPPL2B, SPRR1B, SPTBN4, SPTBN5, SPTLC1, SRCIN1, SRGAP2, SSC5D, SSTR1, SSUH2, STING1, STK11, STK35, STRA6, STRC, STRIP1, STRIP2, STS, STXBP5, SULF2, SUPT20HL1, SUSD1, SVEP1, SYMPK, SYNE2, SYNPR, TAF15, TAF1C, TAF2, TAGLN2, TAMALIN, TARS3, TAS1R3, TASOR2, TBC1D10C, TBC1D3B, TBC1D3G, TBKBP1, TBL3, TBP, TBX2, TBX5, TBXA2R, TCAF2, TCHH, TCIRG1, TCL1B, TDG, TDRD3, TENT5A, TERT, TESC, TFE3, TFEB, TGFBI, TGFBR1, THOC1, TIPRL, TJP3, TKT, TLL2, TMBIM1, TMCC1, TMED3, TMEM106A, TMEM151B, TMEM163, TMEM185B, TMEM214, TMEM255B, TMEM64, TMIGD2, TMPRSS13, TMPRSS9, TMSB10, TNC, TNFRSF12A, TNFRSF14, TNNI3, TNNT3, TNR, TOMM7, TONSL, TOP3B, TP53, TP53BP2, TPMT, TPR, TRAF3IP3, TRAM2, TRHR, TRIL, TRIM10, TRIM46, TRIM48, TRIM64C, TRIOBP, TRIP10, TRPV6, TSC22D1, TSLIG3A, TSLIG3B, TSPAN16, TSPAN18, TSPYL2, TTBK2, TTC17, TTC7B, TTC9, TTLL5, TTN, TTYH1, TTYH3, TUB, TUBA3D, TUBA3E, TUBB8, TUBE1, TUBGCP6, TXK, TXNDC2, TYRO3, UBALD2, UBB, UBC, UBN2, UBR3, UBR5, UHRF1, ULK1, UNC5B, UPK3B, UQCR10, UQCRFS1, USP17L17, USP17L2, USP17L20, USP19, USP20, USP32, USP39, USP43, USP9X, VCAN, VCX, VCX3A, VN1R2, VPS13C, VPS35, VPS50, WASHC1, WDFY4, WDR20, WDR45B, WDR49, WDR62, WDSUB1, WHR1, WNK2, WNT3A, WTIP, XCR1, XPNPEP2, YTHDF1, ZAN, ZBP1, ZBTB17, ZBTB43, ZEB2, ZFAND2B, ZFHX4, ZFP62, ZIC2, ZKSCAN4, ZNF100, ZNF16, ZNF160, ZNF169, ZNF208, ZNF226, ZNF23, ZNF283, ZNF320, ZNF333, ZNF33B, ZNF343, ZNF347, ZNF35, ZNF365, ZNF408, ZNF417, ZNF418, ZNF425, ZNF43, ZNF430, ZNF431, ZNF468, ZNF479, ZNF493, ZNF497, ZNF516, ZNF546, ZNF57, ZNF582, ZNF589, ZNF616, ZNF625, ZNF630, ZNF648, ZNF676, ZNF697, ZNF717, ZNF726, ZNF729, ZNF730, ZNF775, ZNF785, ZNF791, ZNF814, ZNF823, ZNF83, ZNF860, ZNF878, ZNF91, ZNF93, ZNF99, ZSCAN10, ZSCAN22, ZXDB, ZXDC, ZYG11B
Column: 12967_2022_3820_MOESM2_ESM.xlsx-Table_S6-Unnamed_4

Genes (60): ABCB1, ADGRA2, AK3, ANTXR2, APOL2, ARHGEF6, ARSB, BICC1, BST1, CACNA2D1, CAMK2G, CAV1, CERT1, CYB5R3, CYBRD1, DNAJB4, ELP4, FBXO17, FCGR2B, FMO1, FOLR2, GGCX, GGT5, GIMAP4, GIT2, GLOD4, GTPBP3, HBA1, ICAM1, IRAG1, ITGA1, ITSN1, L1CAM, LIMS1, LRRC8C, MAPRE2, MCCC2, MPEG1, NUDCD2, NUDT9, PADI2, PCDHB2, PIP4K2C, PTPRG, PUS1, SENP2, SIX4, SLC66A2, SLC9A9, SORBS1, SPOUT1, SRFBP1, TBXAS1, TCP11L1, TRAM1, TRIM22, VAMP5, VKORC1, VPS35L, WNT4
Column: 12967_2022_3820_MOESM2_ESM.xlsx-Table_S10-Unnamed_2

Genes (8): ABCB1, BST1, CACNA2D1, FCGR2B, GGCX, MPEG1, TBXAS1, VKORC1
Column: 12967_2022_3820_MOESM2_ESM.xlsx-Table_S11-Unnamed_1

Genes (40): AHNAK, AMPD2, ARHGAP27, ASAP1, CCR5, CTNND1, EIF5B, EPS8L1, FARP1, IQGAP1, IWS1, KAT7, KCTD12, KIAA1217, LMNB2, LMO7, MATR3, MORC3, MYL12A, MYL12B, MYL9, NEK9, NFIX, NUP93, PDHA1, PGRMC1, PGRMC2, PHLDB1, PKP2, PML, PSMD1, SGPP1, SNX27, SPP1, SPTAN1, SPTBN1, SVIL, TLN1, TRA2B, VDAC1
Column: 12967_2022_3820_MOESM2_ESM.xlsx-Table_S15-Unnamed_3; 12967_2022_3820_MOESM2_ESM.xlsx-Table_S15-Unnamed_8

Paper: PMC9758924
